Paper: PMC11019236
Gene lists read by software from the paper's tables and supplementary files (Rummagene). Names were converted to human gene symbols, whatever the organism studied; row order is not kept.

Column: mmc1.csv--Gene; mmc3.csv--id; mmc4.csv--feature
Genes (15): YTHDF2, NSUN6, TET2, TRDMT1, NSUN2, NSUN4, NSUN3, DNMT3A, DNMT1, NOP2, YBX1, DNMT3B, NSUN7, ALYREF, NSUN5
